Source: Rummagene, which extracts columns of genes from supplementary tables. Genes are given as human symbols even where the study used another organism, and not in the table's order.

Genes (7): ANAPC11, CDC6, CDK2, CDK4, CDK5, CDK5R1, E2F1
Column: 41598_2018_Article_28872.nxml--Unnamed_3
Caption: vs. treated cells (Fig. 4a), extensive alteration of gene expression took place at the **2**  Genes and their activity on the cell cycle, which demonstrated >10% up-/down-regulation, as identified by the microarray analysis of A549 cells transfected with miR-143/506, for 24 and/or 48 h post transfection, compared to controlGenep19Skp1Cullin-1, Cullin-3APC11CDK4E2F-1E2F-2E2F-3CDK5CDK2NuMACDC6p35nck5a

Paper: PMC6043488
